Paper: PMC12464881
Source: Rummagene, which extracts columns of genes from supplementary tables. Genes are given as human symbols even where the study used another organism, and not in the table's order.

Column: CAM4-14-e71231.nxml-TABLE_2-Gene
Genes (5): APC CHEK2 MUTYH PMS2 RAD51D
